Paper: PMC7933247
Gene lists read by software from the paper's tables and supplementary files (Rummagene). Names were converted to human gene symbols, whatever the organism studied; row order is not kept.

Column: 41598_2021_83469_MOESM1_ESM.docx-1-Gene
Genes (20): HCFC1, CEBPB, BRD4, HDAC2, GTF2F1, HDAC1, ARID3A, NR2F1, SIN3B, NR2F6, KDM1A, ZKSCAN1, ELF1, NCOR1, KAT8, CREM, PRPF4, FOSL2, KLF16, GATAD2A

Column: 41598_2021_83469_MOESM1_ESM.docx-2-Gene
Genes (22): MAX, JUND, HNRNPL, ZKSCAN1, ARID3A, ATF1, NBN, SIN3A, BHLHE40, HCFC1, MAZ, EP300, IKZF1, NR2F6, CREM, ZBTB40, RCOR1, BRD4, ATF7, HDAC6, REST, ARNT

Column: 41598_2021_83469_MOESM1_ESM.docx-3-Gene
Genes (12): POU5F1, SP4, HDAC6, ATF2, SP2, KDM4A, SIN3A, KDM1A, RBBP5, ASH2L, NRF1, MAFK
